Paper: PMC9811254
Gene lists read by software from the paper's tables and supplementary files (Rummagene). Names were converted to human gene symbols, whatever the organism studied; row order is not kept.

Column: main.nxml--Gene
Caption: (GCLM), and heme oxygenase 1 (HO-1) were determined. The primer sequences are listed in **Table 2**  Primers for the targeted and reference transcriptsGAPDHSOD1SOD2CATGSSGSRNrf2GCLCGCLMHO-1
Genes (9): GSR SOD2 GSS GAPDH HMOX1 CAT GCLM SOD1 GCLC
